Source: Rummagene, which extracts columns of genes from supplementary tables. Genes are given as human symbols even where the study used another organism, and not in the table's order.

Genes (8): C7, C2, C5, C12orf57, C3, C9, C4A, C6
Column: e-79-00571.pdf-4-N1

Paper: PMC10242742
